Paper: PMC11056574 (part 3 of 3)
Source: Rummagene, which extracts columns of genes from supplementary tables. Genes are given as human symbols even where the study used another organism, and not in the table's order.

Column: Table_1.xlsx-Supplementary_S1-CellAge_Genes
Genes (370): ATR HOPX TGFBI ARID1B ABI3BP IRF1 NOLC1 HMGA2 NOX4 CDC6 MAP2K6 ITPR2 CDKN2A OGT ERBB2 ENTPD7 TOM1 SERPINE1 GADD45G MAD1L1 RBL1 SFN PCGF2 ARF1 GNG11 TXNIP STAT5A RB1 GATA4 OTX2 PRKD1 SLC31A2 HMGA1 KEAP1 CD82 EGLN1 ITPR1 CLCA2 IKBKG PDIK1L DUSP1 ARID1A CD34 PML MARCKS ADCK5 TBPL1 MOB3A ESRRB AHR BMPR2 CKB FOXO1 GRK6 PHB1 PINX1 LIMK1 NFKBIA NOTCH3 ORAI1 EWSR1 GEMIN2 PNPT1 CXCL1 WIF1 ERVW-1 BRAF SOX1 CDKN1C MINK1 PEA15 RPS6KB1 MCU EEF1E1 DMTF1 RPS14 EID3 HEPACAM KLF4 TOP3A SYK ATG10 IGFBP7 STAT3 BIN1 MAP2K1 ITPK1 ULK3 TRIM28 SFRP1 MAPK1 MAPK14 HDAC1 TP53BP1 CDKN2B FOXA1 BLK BHLHE40 MAP3K7 SOX5 CDK5R1 MAP3K14 EIF2AK2 RBP1 RELB PIM1 MDP1 PLA2R1 GJA1 MOS DLC1 MAPKAPK5 PI4KB DPP4 FGFR3 AKT1 HK3 FBXO4 SUMO2 STK32C ARG2 RPL11 SP1 NRSN2 SIN3B ERRFI1 SLC5A2 GDF15 SOX2 CYBB SELENBP1 XPO1 ATRAID ARRB1 ROMO1 BMP4 ZFP36 PRKCH TGFB1I1 SORBS2 IGFBP1 CCND1 STK40 IGFBP5 CREG1 DHRS2 CAVIN1 PDZD2 RELA ITSN2 TP53 SPOP BTG1 SLC13A3 ITGB3 IFNG NDST2 NQO1 GKN1 TLR3 NDRG1 HSPA9 IRF7 TP53BP2 GNMT CAPNS1 IGFBP3 GRK4 IFI16 JAK2 RARB ING5 BCLAF1 BRD7 ASXL2 PBRM1 IL1A SOD2 UBTD1 PAK2 ALOX15B FASTK ATXN10 ETS2 FASN BNIP3L PDCD10 MAP2K2 MCRS1 EHF MAP3K6 SMAD5 CCN6 SPARC KAT5 TOP1 LY6D FOXO4 MAP3K5 KCNA1 ABI3 FGFR1 HIPK2 RAP1GAP TAGLN MVP BCL2L2 CARF SPI1 SALL1 ARID4B NCAPH2 TLR2 MAST1 CHD5 CEACAM1 WNT16 LATS2 ING2 RBL2 CASP2 NADK NRAS SSX2 PAK4 NLRX1 PURB MME EGR2 STAT5B CDKN1A ABCB1 MEOX1 PDPK1 E2F1 SREBF1 NEK4 NOTCH1 CTNNB1 PTTG1 IRF3 CPEB1 BAP1 LAYN POU5F1 SOCS1 RPTOR HIRA ITGB4 TP63 TMEM9B TLR10 RASSF1 MST1 NINJ1 SPIN1 FBXO31 CXCR2 SMAD1 ING1 JUNB ASF1A MAVS CHEK2 PROX1 RTN4 HTRA1 PGR PIN1 MNX1 EP300 TYK2 DDB2 LPAR1 RNASEL SIK1 RBPJ IL1R1 NF2 BTG2 SIAH1 ATF6 SERPINB2 NOX1 RAF1 IL6 PLA2G2A PMVK MVK TP53INP1 PDGFB YPEL3 SMURF2 MORC3 PEBP1 E2F7 ETV6 STK4 SMARCB1 MAP2K7 ITPR3 RUNX1 STAT6 MAPK12 DAO PEX19 STAG2 AGT HBP1 SRSF1 ACKR1 PTGS2 AAK1 RASSF5 CAV1 ARPC1B RRP8 DHCR24 ZCCHC10 PRKCD PPP2R5A NUAK1 KNDC1 BCL2 CDKN1B CDK18 MEN1 MT1G CHUK VENTX FOXP3 CDKN2AIP KDM6B AR USP28 PITX1 HRAS PRODH WNT5A CCN2 ATRX STAT1 VCAN ETS1 IRF5 PPP2R1A PIK3R5 MATK CHEK1 DYRK1A RBM38 HNRNPC CCL2 TNFSF15 POU3F1 GRIK2 ITPKB XAF1 ENG MXD4 FANCD2 TIGAR METTL14 CDK5 AXL PPARG SUMO3 CEBPB SMAD3 FBXO22

Column: Table_1.xlsx-Supplementary_S1-Unnamed_12
Genes (474): TLR8 TYMS SMC1A CSNK1A1 EGFR BAZ1A SAMHD1 CDC7 MDH1 SIRT7 NEK2 WT1 NF1 ZMPSTE24 PAPSS2 FBXW11 MEIS2 NUAK2 DDIT4 PON1 AGR2 SETD1A SIRT1 LIN9 KRT19 HSPA1A ATP6V0A2 ENO1 ATF7IP CPT1C PYGL APEX1 SYT7 ATP6V0C CALR ZNF217 SOX4 PIR IL24 LIN54 BCL3 MAGOHB GGCT PLK1 TRDMT1 SIRT6 CDC45 TFDP1 MARCHF5 PRKDC POT1 CBS TACC3 RRM2 DNMT3B TEAD1 DICER1 HS2ST1 LOX KIF11 BLVRA MTDH CARM1 RNASEH2B UBE2V2 ANXA5 EPAS1 CSNK2A1 DNMT1 NBN MAEL UBE2N TERT SRSF2 NRF1 PRMT6 SMARCA2 MYC ZEB1 TIMELESS MEF2A EPHA5 GSK3B STN1 CTNNAL1 FSCN1 RANBP9 SMG1 NR1H2 CDK6 YAP1 UTP6 UBE3A ATG4D NAMPT BECN1 PRKD2 LBR SMARCD1 PINK1 WNT2 GPC3 DIRAS3 ECT2 DDAH2 RBX1 SDC1 SMAD2 ATM TGFBR1 OGG1 ZFX MMP9 HNRNPA3 MYBBP1A GTSE1 ATG5 SOD1 PARP1 NEK6 HDAC4 ALKBH3 HSP90AA1 DGCR8 ALDH2 RRM2B HSF1 PSMB1 PPM1B LOXL2 TRRAP PPIB BUB1 RASSF4 E2F3 HMGCR DEPTOR LGALS3 HDAC7 MAGEA2 WIPI1 HAUS4 CBX8 SYT1 ASPH RCC1 NUTF2 HOXA9 FNTB SMARCA4 RAD23B PSMA5 COX5B HMGB2 WNT7B ZNF207 HMGB3 HSPA5 GSK3A DHX9 TGFB2 CHAF1B ANAPC1 DKC1 MCM7 IRAK4 NSUN2 CTSB FERMT1 GLI1 CD28 PRMT1 SPAG9 SUPT5H IMMT CBX5 ESR1 DTL ZDHHC3 PRKAA2 GRSF1 MAP2K3 CBX7 PLD2 VEGFA XIAP CLSPN TLR4 BCL2L1 CDH1 KIF2C NHEJ1 MDM2 MCM3AP GMNN PTEN SIRT3 SAT2 SRC CEBPG ME2 DUSP21 MRTFA NPM1 USP1 BTG3 MIF PTK2 MYCN SRSF3 UBE2I CLPP MYBL2 YWHAB SPHK1 AURKA WWP1 MDK NFE2L2 ERCC1 SMC2 CCND3 SKP2 FGF21 HDAC2 LIMA1 RECK PPARGC1A HDAC3 CNOT6L SELENOH OXTR PPM1D UBE2V1 LMNB1 TTK TRPM8 MSN AURKB SIX1 ATF3 RPS9 RAN RBBP4 PARK7 CDCA4 CNOT6 TEAD4 NBR1 BRCA1 STUB1 ESPL1 NLK YY1 FOXO3 RBM39 NEK9 CDK2AP1 S100A6 CUL4B NANOG TERF2 SGK1 PHB2 MKRN1 CYP26A1 HSPA2 RRAS2 TPP1 VDR WSB1 MTHFD2 PRPF19 ID1 DUSP3 EZH2 FXR1 MDC1 BUB1B INCENP EHMT2 ATG12 NFKB2 P3H1 CCNB1 DUSP6 ELOA FIS1 ACER2 MUS81 SRF LCN2 GAPDH BIRC5 SIRT2 MUC4 WEE1 FOXQ1 EIF4G2 BRIP1 CTH CKAP2 TRA2B WRN HSPB1 TOPBP1 PSMD14 HAS1 NEK1 CDK2 HMGB1 RACGAP1 AKT3 MAPK9 DDB1 SLC25A5 LAMP2 TFG EIF4EBP1 CDC25A PPP1R13B SLC52A1 INPP4B RECQL4 ATG7 AGO2 HYOU1 MAD2L1 BMI1 DNMT3A ANLN ALDOA MECP2 SLC16A7 BCL6 DUSP16 FERMT2 ENDOG ASAH1 ELAVL1 YBX1 NIPA2 HIF1A XPC NCAPG2 MCL1 MET UHRF1 MCAM BRD4 HNRNPAB NACC1 FDPS MYD88 RBP2 YWHAZ CENPA CUX1 EPHA3 RAD51C KCNJ12 FXN TWIST2 EIF2AK3 BAG3 FBXO5 PRKN KDR SENP1 CLU JUN RRM1 HELLS MTOR HIVEP1 ILK MRTFB AKAP4 GMPS ZMYND11 HNRNPA1 TSC22D1 CDK1 MED12 KIF20A MYLK HSP90AB1 BMS1 FOS GRPR G6PD UBE2C ABCC6 BCL11B MMP7 CRISPLD2 OPA1 AKT1S1 KIFC1 PTPN6 HJURP ME1 HNRNPD CYB5R3 CDCA2 TBK1 EPOR RNASEH2A NUDT5 PELP1 ARID3A RACK1 KL KDM4C SMAD6 TP53I3 MAP4K1 RAPGEF4 SNAI1 LPAR3 KDM1A PSMB5 YEATS4 DIDO1 TRPM7 CDK4 NEDD4 RAD21 KDM2B FLT1 PSMA2 FOXM1 P2RY14 GRN KDM5B NTN4 PES1 CIP2A CCNA2 CIT PATZ1 AKTIP SUV39H1 TBX3 DOT1L PDCD4 MAF LATS1 ZMAT3 SUZ12 PDCD11 CTSD RUVBL2 DPY30 MORF4L1 PHGDH DEK JPT1 TBX2 TXN ACLY PAX8 ZNF148 RHOA RRAD TNFSF13 AKR1B1 ORC1 SENP7 TPX2 TWIST1 FOXP1 ILF3 TPR

Column: Table_1.xlsx-Supplementary_S1-Unnamed_16
Genes (313): BRAF GJA1 RBPJ GDF15 SFRP1 RB1 TP63 FGFR3 ITGB3 SIN3B CDKN2A TXNIP VENTX GEMIN2 TOP3A SUMO3 NRSN2 KLF4 CAPNS1 SOX1 EHF PHB1 CCL2 RBL2 RASSF1 TLR2 BMPR2 HEPACAM KNDC1 TP53BP1 NF2 CHEK2 RELA DHCR24 ITPR1 CXCL1 LATS2 CDK5 AAK1 ERVW-1 ADCK5 SMARCB1 OTX2 NDRG1 ENG TRIM28 WNT5A ARID1A FOXA1 ENTPD7 POU3F1 SREBF1 MAP2K6 RPS6KB1 SUMO2 PML IRF3 RAP1GAP AHR CCN6 GRIK2 NOLC1 MCRS1 E2F7 BNIP3L MATK HDAC1 CREG1 CDC6 SOD2 MAPK14 ALOX15B MNX1 KCNA1 CHUK SMURF2 EID3 PROX1 ING2 TLR10 MAST1 PPP2R1A IL6 PDPK1 GNG11 TOP1 HBP1 BHLHE40 CHEK1 SRSF1 TBPL1 EWSR1 ACKR1 ROMO1 ATG10 TGFB1I1 IGFBP3 RASSF5 PAK2 HNRNPC PCGF2 ARF1 FANCD2 IFI16 SOCS1 USP28 PGR CCND1 AGT IKBKG PRKCH DPP4 TAGLN NOTCH3 SELENBP1 PITX1 TMEM9B FASN MAD1L1 HK3 FBXO22 JUNB CDK18 WIF1 E2F1 STK40 SIK1 SMAD5 IRF7 DUSP1 CARF TP53BP2 BIN1 SLC31A2 CAVIN1 MAP3K5 RTN4 LY6D CAV1 NUAK1 MINK1 PDGFB PEA15 PLA2G2A NEK4 BTG1 CDK5R1 STAT3 WNT16 DAO BCLAF1 PRKCD SP1 MAPK1 STAT6 STK4 MDP1 IL1A PEX19 BTG2 EP300 PTGS2 ESRRB PIN1 NINJ1 SORBS2 ATRAID PPARG DYRK1A LIMK1 HOPX MAPKAPK5 TYK2 MXD4 HIPK2 CEACAM1 CDKN2B MCU STAT5B ASXL2 ULK3 XPO1 GRK4 TIGAR ABCB1 NADK MOS PTTG1 GADD45G IRF5 VCAN TGFBI ATXN10 ETV6 SPOP RPL11 FBXO31 PDZD2 MAP2K7 MVP MAP2K1 MEN1 STAT5A YPEL3 SFN DHRS2 ASF1A CKB SOX5 IFNG ERRFI1 ATR CDKN1A AXL PRODH RBP1 RELB NLRX1 IGFBP1 SERPINB2 ITPR3 MAP3K7 TP53 RBL1 CHD5 ZCCHC10 GRK6 CEBPB SSX2 ETS2 PURB DLC1 PAK4 SYK MOB3A RARB KAT5 ARID4B EEF1E1 MT1G AR ITPKB ZFP36 BCL2 SPI1 RUNX1 CYBB SLC5A2 NCAPH2 ARPC1B EGR2 IL1R1 NDST2 ATF6 MAP3K14 CXCR2 CDKN1C SALL1 PDCD10 NOTCH1 ITSN2 CTNNB1 NQO1 PIK3R5 NRAS RRP8 HIRA NOX1 PIM1 AKT1 HMGA2 ERBB2 BLK MVK MAPK12 ATRX MAP2K2 GATA4 HMGA1 CD82 PI4KB LPAR1 KDM6B ING5 SIAH1 ABI3 PEBP1 CD34 PMVK NFKBIA TNFSF15 LAYN FOXO4 STAG2 FOXP3 ETS1 FGFR1 PDIK1L PNPT1 POU5F1 ARG2 PINX1 FASTK SMAD3 CCN2 CASP2 TOM1 FOXO1 SERPINE1 SLC13A3 MORC3 BCL2L2 HSPA9

Column: Table_1.xlsx-Supplementary_S1-Unnamed_17
Genes (57): ORAI1 MAP3K6 XAF1 ING1 RBM38 CDKN1B MAVS IRF1 ITGB4 STAT1 BMP4 TP53INP1 KEAP1 SPIN1 ABI3BP RPS14 IGFBP5 TLR3 NOX4 CDKN2AIP STK32C MST1 MEOX1 HTRA1 GKN1 CPEB1 FBXO4 HRAS UBTD1 IGFBP7 RAF1 PPP2R5A JAK2 ITPK1 PLA2R1 METTL14 SPARC EGLN1 CLCA2 RNASEL EIF2AK2 OGT GNMT ARRB1 MARCKS PRKD1 PBRM1 BAP1 DDB2 ARID1B SOX2 DMTF1 ITPR2 SMAD1 MME RPTOR BRD7

Column: Table_1.xlsx-Supplementary_S1-Unnamed_20
Genes (279): ELAVL1 WWP1 YBX1 CBX8 CYP26A1 JUN MAGOHB ORC1 ILK NSUN2 ALDOA NCAPG2 BAG3 PSMB5 CUX1 FXN AGO2 BCL11B PON1 NFE2L2 TWIST1 FOXP1 MAPK9 PLK1 PSMB1 SELENOH PINK1 UBE2V2 HNRNPD EGFR JPT1 FERMT1 AKR1B1 CCNB1 MAF HSP90AA1 FOS TGFBR1 RRM2 CDK4 RACK1 WNT7B TLR4 CDC45 SETD1A TRPM7 HSF1 SYT1 UBE2C MDK HSP90AB1 SMAD2 AURKB ZNF207 PPARGC1A BRIP1 MCL1 MYLK GAPDH WEE1 USP1 GMNN UBE2I KDM5B DEPTOR MAD2L1 AKT1S1 LIMA1 MED12 RACGAP1 TPR CD28 MCM7 PARK7 ABCC6 RBP2 RRM1 NR1H2 AKT3 MYD88 DUSP16 RECK TWIST2 GLI1 CLU TTK HNRNPA3 PTEN APEX1 HMGB1 SKP2 EHMT2 FBXW11 WT1 UBE2N TYMS DUSP6 CDH1 KCNJ12 PIR LPAR3 CNOT6 RASSF4 UBE2V1 CIT MARCHF5 DTL FOXQ1 ANAPC1 ATG5 DUSP3 CPT1C GRN FIS1 RBX1 KRT19 TRDMT1 MUC4 SUV39H1 PSMD14 SOX4 CLPP LOX TBX2 FOXM1 FOXO3 HMGB2 MAGEA2 CCNA2 HAS1 TGFB2 BCL2L1 P3H1 DPY30 ZMYND11 SRF PSMA2 STN1 DNMT3A GSK3B TRPM8 SIRT2 SYT7 HOXA9 PTPN6 ZDHHC3 AKTIP TERF2 NEK6 DKC1 TNFSF13 TFG PHB2 HDAC2 BUB1B BUB1 BECN1 ERCC1 PRKDC MMP9 ATM TERT PATZ1 ID1 CIP2A MYBL2 MCM3AP DHX9 NLK HS2ST1 STUB1 UBE3A SAMHD1 GPC3 ELOA DDAH2 PPM1B MMP7 EPHA3 CKAP2 BLVRA BMI1 PARP1 MDC1 SRSF3 INPP4B KDM2B TBX3 DUSP21 HNRNPA1 MAP4K1 RECQL4 FSCN1 YAP1 BIRC5 SAT2 BMS1 NBN WRN SENP7 ZNF217 XPC ZMPSTE24 ANLN HJURP LGALS3 DICER1 TRRAP SIX1 WIPI1 AGR2 SIRT1 LCN2 PPP1R13B RAD51C AURKA PRKAA2 MTOR KIFC1 TXN KDR CTNNAL1 NUAK2 SDC1 KDM1A KIF20A MRTFA FLT1 LATS1 PYGL HMGCR SIRT7 IRAK4 RBM39 SMAD6 EIF4G2 TBK1 ME1 CUL4B HAUS4 ENDOG GSK3A WSB1 ESPL1 ATG7 TSC22D1 RAD23B LAMP2 CTSB PHGDH DDIT4 AKAP4 NEK2 TPX2 MRTFB LIN54 CNOT6L SMG1 YWHAB HELLS LBR GTSE1 SLC52A1 NUDT5 KIF11 TEAD1 CSNK2A1 PLD2 COX5B TLR8 EPAS1 CDK1 TP53I3 SUPT5H ASPH ZMAT3 HIVEP1 ATG4D PRKN

Column: Table_1.xlsx-Supplementary_S1-Unnamed_21
Genes (195): RAPGEF4 ANXA5 HDAC7 CSNK1A1 ATF7IP FNTB FXR1 EPOR PPIB LIN9 ATP6V0C PRMT6 FDPS CDCA2 CLSPN PRKD2 MCAM GMPS HNRNPAB CDCA4 SIRT6 ALDH2 ZNF148 PDCD4 TFDP1 PTK2 POT1 MIF SENP1 ECT2 KDM4C SNAI1 BRCA1 RAN GGCT HYOU1 TACC3 NEDD4 ESR1 E2F3 XIAP RNASEH2B OGG1 HSPA2 NANOG UTP6 MET TOPBP1 SOD1 HMGB3 CTH MEIS2 RAD21 MSN NPM1 SMARCA4 IMMT DEK CBX5 KIF2C SMARCA2 KL PSMA5 BTG3 NFKB2 PPM1D RNASEH2A DNMT1 EPHA5 FGF21 NF1 G6PD BRD4 BCL6 CARM1 PDCD11 ENO1 FBXO5 TEAD4 ATP6V0A2 MDM2 NACC1 PRMT1 RBBP4 NEK1 CDC7 PAPSS2 MKRN1 CTSD SPHK1 DDB1 DGCR8 CDC25A NTN4 DIDO1 MEF2A CCND3 VEGFA NUTF2 OXTR HSPB1 NBR1 WNT2 ME2 MYBBP1A VDR SRSF2 RRAD RHOA DIRAS3 PAX8 RRM2B SMC1A MUS81 SGK1 TIMELESS CBX7 ASAH1 CDK2AP1 HIF1A HSPA1A NEK9 CBS ZFX TPP1 ATF3 CDK6 DOT1L FERMT2 YEATS4 RRAS2 IL24 ALKBH3 EIF2AK3 SPAG9 MORF4L1 CEBPG INCENP CRISPLD2 PRPF19 HSPA5 MECP2 NIPA2 MAEL ATG12 DNMT3B BCL3 ARID3A ACER2 BAZ1A SLC16A7 MTHFD2 MTDH PES1 CENPA SLC25A5 MYCN MDH1 EZH2 YY1 OPA1 SUZ12 CDK2 HDAC3 RANBP9 SIRT3 NHEJ1 NRF1 GRPR RCC1 CYB5R3 HDAC4 CALR LOXL2 LMNB1 MAP2K3 ZEB1 ACLY TRA2B PELP1 RPS9 YWHAZ P2RY14 CHAF1B UHRF1 S100A6 SMC2 ILF3 EIF4EBP1 SMARCD1 NAMPT MYC RUVBL2 SRC GRSF1

Column: Table_1.xlsx-Supplementary_S2-Induces_Venn
Genes (17): CDKN2AIP TLR3 CPEB1 XAF1 MARCKS GNMT BMP4 CDKN1B SPIN1 RPS14 MME ITPR2 MEOX1 MAVS ITPK1 HTRA1 RAF1

Column: Table_1.xlsx-Supplementary_S2-Unnamed_1
Genes (34): MAVS STK32C CDKN2AIP XAF1 CDKN1B MME RNASEL HTRA1 GNMT IGFBP7 RPS14 RAF1 TP53INP1 CLCA2 ITPK1 FBXO4 ITPR2 RPTOR MEOX1 DDB2 GKN1 SPIN1 KEAP1 PBRM1 ITGB4 EIF2AK2 MARCKS ABI3BP ING1 ARRB1 SPARC PRKD1 NOX4 TLR3

Column: Table_1.xlsx-Supplementary_S2-Unnamed_2
Genes (20): SPIN1 MAVS BAP1 MME XAF1 EIF2AK2 RAF1 CDKN1B METTL14 TP53INP1 GNMT EGLN1 HTRA1 PLA2R1 TLR3 UBTD1 BRD7 MAP3K6 ITPK1 BMP4

Column: Table_1.xlsx-Supplementary_S2-Unnamed_3
Genes (5): RPS14 MARCKS ITPR2 CDKN2AIP MEOX1

Column: Table_1.xlsx-Supplementary_S2-Unnamed_6; Table_1.xlsx-Supplementary_S2-Hub_Aging_Genes
Genes (10): MAVS RAF1 MME GNMT HTRA1 ITPK1 TLR3 XAF1 SPIN1 CDKN1B

Column: Table_1.xlsx-Supplementary_S2-Inhibits_Venn
Genes (39): GRSF1 MEIS2 CDC25A HNRNPAB NEK1 CARM1 CDCA4 BCL3 BCL6 CCND3 EIF4EBP1 ILF3 LOXL2 CBS HIF1A TRA2B MIF ATP6V0C RBBP4 BRD4 UTP6 BRCA1 LMNB1 RNASEH2A EPOR NACC1 TEAD4 SMC2 CDK6 MCAM NIPA2 PDCD4 POT1 PTK2 CENPA CRISPLD2 HSPA5 ANXA5 SMARCA2

Column: Table_1.xlsx-Supplementary_S2-Unnamed_11
Genes (14): NIPA2 ANXA5 MIF EIF4EBP1 MEIS2 CDK6 TRA2B ILF3 UTP6 BCL6 CDCA4 PDCD4 SMARCA2 EZH2

Column: Table_1.xlsx-Supplementary_S2-Unnamed_12
Genes (20): HIF1A NACC1 ATP6V0C SLC16A7 BCL3 CBS TEAD4 CARM1 EIF4EBP1 BRD4 CDK2 NAMPT MEIS2 NF1 MTHFD2 ZEB1 SMARCA2 NEK1 BCL6 HNRNPAB

Column: Table_1.xlsx-Supplementary_S2-Unnamed_13
Genes (9): MIF ANXA5 TRA2B NIPA2 CDCA4 PDCD4 UTP6 CDK6 ILF3

Column: Table_1.xlsx-Supplementary_S2-Unnamed_14
Genes (10): HNRNPAB NEK1 HIF1A NACC1 ATP6V0C CBS TEAD4 CARM1 BRD4 BCL3
